Paper: PMC13373504
Gene lists read by software from the paper's tables and supplementary files (Rummagene). Names were converted to human gene symbols, whatever the organism studied; row order is not kept.

Column: CB-OLF-D6CB00119J-s002.xlsx-AP-MS-Gene_Symbol; CB-007-D6CB00119J-s002.xlsx-AP-MS-Gene_Symbol
Genes (504): AARS1 ACAA2 ACOT7 ACP1 ACTB ACTR2 ACTR3 ADAR ADSL AGK AHCY AIFM1 AKAP8L ALB ALDH16A1 ALDH3A2 ALDOA ALYREF ANKFY1 ANXA6 AP1B1 AP2A1 AP2M1 APRT ARF3 ARG1 ARGLU1 ARHGEF7 ARID2 ARPC1B ARPC4 ASNS ATOX1 ATP5F1A ATP5F1C ATP5IF1 ATP6V1A AZGP1 BAG2 BAZ1B BCLAF1 BRD7 BUB3 BUD31 C1QBP C1orf35 CAD CALM3 CALML5 CALR CAND1 CAPZB CASP14 CCDC6 CCT2 CCT3 CCT4 CCT5 CCT6A CCT7 CCT8 CDK16 CFAP20 CHCHD3 CHERP CKAP4 CLCC1 CLTC CNBP COL1A2 COPB1 COPS2 COPS3 COPS4 COPS5 COPS6 COPS7A COPS8 COPS9 COXFA4 CP CPSF6 CPSF7 CS CSE1L CSK CSTB CUL4A CUL4B CYC1 DARS1 DAZAP1 DCAF11 DCD DCXR DDA1 DDB1 DDX17 DDX21 DDX23 DDX39A DDX3X DDX41 DDX5 DHX15 DHX9 DLST DNAJA1 DNAJA2 DNAJB11 DNAJB6 DNAJC10 DPYSL2 DSC1 DSG1 DSP DTYMK DYNLL1 EEF1A1 EEF1B2 EEF1D EEF1G EEF2 EFTUD2 EIF3A EIF3CL EIF3D EIF3F EIF3I EIF4A1 EIF4A3 ELAVL1 ELOC EMD ENO1 EPRS1 ERP29 EWSR1 EXOSC6 EZR FASN FCGBP FIP1L1 FKBP4 FLG2 FLOT2 FUBP3 FUS GANAB GAPDH GCN1 GDPD5 GLO1 GLUD1 GMPS GNB2 GOT2 GPATCH4 GPD2 GPS1 GPX4 GSR GSTP1 GTF2I H1-0 H1-10 H1-4 H2AC20 H2AX H2BC18 H2BC26 HACD3 HADHA HADHB HAX1 HDAC1 HINT1 HK2 HMGN2 HNRNPA0 HNRNPA2B1 HNRNPAB HNRNPC HNRNPDL HNRNPF HNRNPH1 HNRNPH2 HNRNPH3 HNRNPK HNRNPL HNRNPM HNRNPR HNRNPU HNRNPUL1 HNRNPUL2 HRNR HSD17B4 HSP90AA1 HSP90AB1 HSP90B1 HSPA1B HSPA5 HSPA8 HSPA9 HSPD1 HUWE1 HYOU1 IDH1 IDH2 ILF2 ILF3 IMPDH2 IPO5 IQSEC2 ISG20 JUP KARS1 KHDRBS1 KPLCE KPNB1 LANCL1 LARS1 LCP1 LDHC LIMA1 LMNA LMNB1 LMNB2 LSM8 LUC7L2 LYZ MAP7 MATR3 MCM5 MCM7 MDC1 MDH2 MECP2 MFAP1 MIF MLF2 MMP2 MRPL11 MRPS26 MSN MTA2 MTAP MTDH MYH9 NCSTN NDUFB10 NEDD8 NEU1 NIPSNAP1 NME2 NONO NOP58 NPM1 NUCLEOLIN NUDT21 NUMA1 NUP88 OLFML3 PA2G4 PABPC3 PAFAH1B1 PARK7 PCBP1 PCBP2 PCDH19 PCK2 PCMT1 PCNA PDIA3 PDIA4 PDIA6 PDZD11 PFDN1 PFDN2 PFDN4 PFDN5 PFDN6 PFN1 PGAM1 PGAM5 PHB2 PHC3 PITPNB PKM PKP1 PKP3 PLBD2 PLCG2 PLEC POLDIP3 POLR2B PPIA PPIB PPP1CA PPP2CB PPP2R2A PRDX1 PRDX2 PRDX3 PRDX4 PRDX5 PRKCB PRPF19 PRPF6 PRPF8 PRPS2 PRRC2C PSMA1 PSMA5 PSMA6 PSMB5 PSMB6 PSMB7 PSMC1 PSMC2 PSMC3 PSMC5 PSMC6 PSMD7 PSPC1 PUF60 QPCT RAB14 RACK1 RALY RAN RBBP4 RBM10 RBM14 RBM17 RBM25 RBM39 RBM8A RBMX RBX1 RCC2 RP9 RPL10A RPL11 RPL12 RPL13 RPL14 RPL15 RPL17 RPL18 RPL19 RPL21 RPL22L1 RPL23 RPL24 RPL26 RPL27A RPL28 RPL29 RPL3 RPL30 RPL31 RPL32 RPL34 RPL36 RPL36AL RPL4 RPL5 RPL6 RPL7 RPL8 RPLP0 RPLP2 RPS13 RPS14 RPS15A RPS16 RPS18 RPS19 RPS2 RPS20 RPS23 RPS25 RPS27L RPS28 RPS3 RPS3A RPS4X RPS5 RPS6 RPS7 RPS8 RPS9 RRBP1 RTCB RUVBL1 RUVBL2 RYR1 RYR2 S100A7 SAFB SAMHD1 SARS1 SAV1 SAXO6 SBSN SCLY SDHA SEC23A SEC23B SERPINB7 SF3B1 SF3B2 SF3B3 SF3B6 SFPQ SHMT2 SLC25A1 SLC25A13 SLC25A18 SLC25A3 SLC25A40 SLC25A5 SMARCA4 SMARCB1 SMARCC1 SMARCD2 SMARCE1 SMCHD1 SND1 SNRNP200 SNRNP40 SNRNP70 SNRPA SNRPB SNRPD1 SNRPD2 SNRPD3 SNRPE SNRPF SNRPG SON SPTAN1 SRM SRRM2 SRSF10 SRSF3 SRSF5 SRSF6 SSBP1 STOML2 SURF6 SYNE1 TAF15 TARS1 TCP1 TF TFG TFRC TGM3 THOP1 THRAP3 TIAL1 TIMM23 TLN1 TPI1 TPP1 TPP2 TRA2A TRA2B TRAPPC3 TRIM21 TRIM28 TRPM3 TTN TUBA1A TUBA1B TUBB TUBB4B TXN TXNDC17 TXNDC5 U2AF1 U2AF2 UBA1 UBE2K UBR5 UMPS UNC13B UPF2 VBP1 VCP VDAC1 VDAC2 VGF VIM VSIG10L WIZ XPO1 YBX1 YBX3 YOD1 YWHAQ YWHAZ
